Paper: PMC4623390
Gene lists read by software from the paper's tables and supplementary files (Rummagene). Names were converted to human gene symbols, whatever the organism studied; row order is not kept.

Column: fpsyt-06-00153.nxml--Main_diagnosis_ICD-10
Caption: The sample consisted of **1**  Main diagnoses (ICD-10) and length of stay according to legal statusF0/G3F1F2F3F4F5F6F9Length of stay (days; mean, SD)
Genes (5): F3, F2, F5, ATP5PF, F9
